Paper: PMC4917005
Gene lists read by software from the paper's tables and supplementary files (Rummagene). Names were converted to human gene symbols, whatever the organism studied; row order is not kept.

Column: v1.xml-Table_1-Gene
Genes (9): FGD4, GDAP1, HINT1, MFN2, MTMR2, NDRG1, PRX, SBF2, SH3TC2
